Paper: PMC11364762
Gene lists read by software from the paper's tables and supplementary files (Rummagene). Names were converted to human gene symbols, whatever the organism studied; row order is not kept.

Column: 41598_2024_Article_71211.nxml-Table_2-Gene
Genes (20): ABCA12, H2AC11, H2AC13, H2AC8, H2BC11, H2BC18, H2BC9, H3C1, H3C10, H3C4, H4C5, H4C8, H4C9, KCNH5, PLIN1, PLIN4, TEX15, TRIM71, WDR72, ZNF732

Column: 41598_2024_Article_71211.nxml-Table_3-Gene
Genes (20): ADCYAP1, CGA, CRH, CYP11B1, CYP17A1, CYP21A2, FGF16, FIBCD1, GRP, GSTA1, HSD3B2, LRRC38, NCMAP, PNPLA5, PROK1, SBK2, SFRP5, SLC25A48, SST, UCN3

Column: 41598_2024_Article_71211.nxml-Table_5-Gene
Genes (18): ADCY10, AGPAT1, CA1, CAMKMT, CEL, DHFR, EHMT2, GALNT8, GUCY2D, GYG1, HK1, MOGAT3, PAICS, PDE10A, PDE7B, PLPP4, RRM2B, TYMS

Column: 41598_2024_71211_MOESM1_ESM.docx-5-Gene
Genes (8): ALK, CGA, CHL1, CIP2A, ERBB3, FABP4, IL10, UNC5D
